Gene lists read by software from the paper's tables and supplementary files (Rummagene). Names were converted to human gene symbols, whatever the organism studied; row order is not kept.

Genes (15): ACOX1, CTSD, CTSL, DGAT1, DGAT2, FASN, GAPDH, LAMP1, LIPC, MCOLN1, PNPLA2, SCD, TFE3, VPS11, VPS18
Column: ijms-17-00387.nxml--Gene
Caption: normalized to the GAPDH gene. The sequences of the qPCR primers are listed in **Table 1**  qPCR Primers used in this work. All of the primers are listed in the 5′–3′ directionTFE3VPS11VPS18CTSDCTSLAtg5Atg16LAMP1MCOLN1FASNACCSCD1DGAT1DGAT2PNPLA2LIPCPPARαPGC1αCPT1αACOX1GAPDH

Paper: PMC4813243
